Paper: PMC12079432
Gene lists read by software from the paper's tables and supplementary files (Rummagene). Names were converted to human gene symbols, whatever the organism studied; row order is not kept.

Column: BTM2-10-e10747.nxml-TABLE_1-Gene_symbols
Genes (33): ACADM, ACO1, ARID5A, ASH1L, CPT2, CS, ENO1, EP300, H2BC5, HADHA, HDAC4, HDAC5, HK1, HK2, IDH3A, KAT2B, KAT6A, KAT6B, KAT7, KDM5A, KDM6A, KDM6B, KMT2B, KMT2D, OGDH, PFKM, PKM, SDHA, SETBP1, SETD1A, SETD1B, SIRT1, SIRT7
